Paper: PMC4429649
Source: Rummagene, which extracts columns of genes from supplementary tables. Genes are given as human symbols even where the study used another organism, and not in the table's order.

Column: cin-suppl.4-2015-001.nxml--CASE_C
Caption: tumor regions in MR pre-/post-chemotherapy images of 23 cases/patients have been segmented and annotated (**Table 1**)  Nephroblastoma tumor shrinkage and the related histopathological subtype with the shift of the center of mass between time at diagnosis and after preoperative chemotherapy (23 cases) (* between standardized histogram at diagnosis and after preoperative chemotherapy)PRE CHEMOTHERAPYC1C2C3C4C5C6C7C8C9C10C11C12C13C14C15C16C17C18C19C20C21C22C23
Genes (13): BBS9, C12orf57, C2, C3, C4A, C5, C6, C7, C9, NUCLEOLIN, PLAC8, SUPT20H, TBL1XR1
